Gene lists read by software from the paper's tables and supplementary files (Rummagene). Names were converted to human gene symbols, whatever the organism studied; row order is not kept.

Genes (5): PCLAF, FANCI, ORC1, FANCD2, PCNA
Column: GTC-20-543.nxml--Substrate
Caption: the covalent joining of the two DNA strands of genomic DNA (Deans & West **2**)  Monoubiquitylated substrates related to DNA repair, replication and segregationFANCD2FANCIPCNAPol ηPAF15RFC2/4ORC1CENP‐A

Genes (6): ITCH, NEDD4, WWP1, PEX12, SH3RF1, IL31RA
Column: GTC-20-543.nxml--E3_ligase

Paper: PMC4744734
